Paper: PMC9487523
Source: Rummagene, which extracts columns of genes from supplementary tables. Genes are given as human symbols even where the study used another organism, and not in the table's order.

Column: Data_Sheet_1.docx-0-Genes
Caption: Upland, CA, United States. The primers for RT-PCR and real-time PCR are listed in **Supplementary Table 1**  Click here for additional data file
Genes (19): ALKBH5 NSUN5 METTL14 PUS1 NFKB1 ADAR TP53 TRDMT1 NSUN2 YTHDF2 YTHDC1 METTL3 FTO HIPK3 YTHDF3 ADARB1 PUS7 NSUN4 DIABLO

Column: Data_Sheet_1.docx-1-MSU-treated_HEK293
Caption: Upland, CA, United States. The primers for RT-PCR and real-time PCR are listed in **Supplementary Table 1**  Click here for additional data file
Genes (56): COX7B NHP2 PUS1 IL4I1 ZSCAN30 CARD14 WDR31 GSDMB DNAJC22 TRMT9B ARHGEF6 PILRA MRTO4 GRIN2D ENO3 DNAI4 SLC34A3 TSHZ3 GPT2 EEF2KMT TMC7 PGBD4 ATPSCKMT SLC25A29 ASPHD1 GCDH POLN SLC3A2 C1S CAMLG ZNF581 ACSL6 LTBP4 ZNF829 JPT1 TRAFD1 RBM3 RAB39A CEACAM19 SGPP2 C10orf143 OVOL2 FAM221A XPOT NEBL TEX19 SFXN2 SBK1 FAM227A KCNG1 WDR4 IQCH NAGLU ABHD11 ASS1 IFRD1
